Source: Rummagene, which extracts columns of genes from supplementary tables. Genes are given as human symbols even where the study used another organism, and not in the table's order.

Genes (10): ALDH18A1, ALDH1A2, ALDH1B1, ALDH2, ALDH3B1, ALDH4A1, ALDH5A1, ALDH6A1, ALDH7A1, ALDH8A1
Column: oncotarget-08-81737-s002.docx-2-ALDH_isoforms
Caption: counterparts, several cancer types including breast have significantly elevated LSD2 mRNA expression (Figure 1C, **Supplementary Table 1**)

Genes (23): CDH2, CLDN15, CLDN4, CLDN7, DLG1, DLG3, DSC2, DSC3, DSG2, DSP, FN1, LIN7A, LIN7B, LIN7C, LLGL1, LLGL2, OCLN, PARD3, PARD6B, SCRIB, TJP1, TJP2, VIM
Column: oncotarget-08-81737-s002.docx-4-Gene
Caption: counterparts, several cancer types including breast have significantly elevated LSD2 mRNA expression (Figure 1C, **Supplementary Table 1**)

Genes (18): DNMT1, DNMT3A, DNMT3B, DNMT3L, GAPDH, HDAC1, HDAC2, HDAC5, HDAC6, HDAC7, HDAC8, HDAC9, KDM1A, KDM1B, KLF4, PCNA, POU5F1, SOX2
Column: oncotarget-08-81737-s002.docx-5-Antibody
Caption: counterparts, several cancer types including breast have significantly elevated LSD2 mRNA expression (Figure 1C, **Supplementary Table 1**)

Paper: PMC5669845
